Source: Rummagene, which extracts columns of genes from supplementary tables. Genes are given as human symbols even where the study used another organism, and not in the table's order.

Genes (5): CYP21A2 PLOD1 HSD17B14 SRD5A3 AKR1C1
Column: jamanetwopen-e2419966-s001.pdf-41-Table_1_List_of_Androgen_Metabolism_and_Signaling_Genes_to_Be_Interrogated

Genes (5): CYP3A43 TRMT11 HSD17B3 GNRH1 AKR1C3
Column: jamanetwopen-e2419966-s001.pdf-41-Unnamed_1

Genes (5): CYP3A7 UGT2B17 RDH5 HSD17B6 AR
Column: jamanetwopen-e2419966-s001.pdf-41-Unnamed_3

Genes (5): HSD17B7 HSD17B1 SHBG CYB5A UGT2B7
Column: jamanetwopen-e2419966-s001.pdf-41-Unnamed_4

Paper: PMC11234233
